Paper: PMC13759299
Source: Rummagene, which extracts columns of genes from supplementary tables. Genes are given as human symbols even where the study used another organism, and not in the table's order.

Column: 44161_2026_898_MOESM4_ESM.xlsx-2g-Unnamed_0; 44161_2026_898_MOESM4_ESM.xlsx-2h-Unnamed_0
Genes (6): METTL14 METTL3 FTO WTAP METTL16 ALKBH5
